Gene lists read by software from the paper's tables and supplementary files (Rummagene). Names were converted to human gene symbols, whatever the organism studied; row order is not kept.

Genes (7): CASP3, COL1A1, COL1A2, COL3A1, COL5A1, COL5A2, VEGFA
Column: 13075_2019_Article_2052.nxml--Gene
Caption: isolated using Trizol reagent (Invitrogen), according to the manufacturer’s protocol. The expression levels of COL**1**  Oligonucleotides employed for quantitative qRT-PCRCOL1A1COL1A2COL3A1COL5A1COL5A2ET-1CASP3VEGFBETA-2

Paper: PMC6907238
